Paper: PMC3753688
Source: Rummagene, which extracts columns of genes from supplementary tables. Genes are given as human symbols even where the study used another organism, and not in the table's order.

Column: v1.xml-Table_I-Unnamed_0
Genes (18): ALX4, CCN6, CDK10, DZIP1, GADD45G, H4C16, HDAC5, IL1R1, MGMT, NRN1L, PAX7, PDX1, PTPRG, PTPRK, TERT, TNFRSF11B, TNFRSF25, TP53I11
